Paper: PMC12749815
Gene lists read by software from the paper's tables and supplementary files (Rummagene). Names were converted to human gene symbols, whatever the organism studied; row order is not kept.

Column: 41598_2025_29898_MOESM1_ESM.xlsx-Ranking_17q-Supplementary_Table_S1_Ranking_of_17q_genes_of_both_MNa_and_MNna_high-risk_NB_tumors; 41598_2025_29898_MOESM1_ESM.xlsx-Ranking_17q-Unnamed_5
Genes (584): AANAT, AARSD1, AATF, ABCA10, ABCA5, ABCA6, ABCA8, ABCA9, ABCC3, ABHD15, ABI3, ACACA, ACBD4, ACE, ACLY, ACOX1, ACSF2, ACTG1, ADAM11, ADAP2, AKAP1, ALDOC, ANAPC11, ANKRD13B, ANKRD40, AOC2, AOC3, AP2B1, APOH, APPBP2, ARHGAP27, ARHGDIA, ARL4D, ARMC7, ARSG, ASPSCR1, ATAD5, ATP6V0A1, AXIN2, B4GALNT2, BAHCC1, BCAS3, BIRC5, BLMH, BPTF, BRCA1, BRIP1, C1QL1, C1QTNF1, CA10, CA4, CACNA1G, CACNB1, CACNG1, CACNG4, CACNG5, CALCOCO2, CANT1, CARD14, CASC3, CASKIN2, CBX1, CBX2, CBX4, CBX8, CCDC137, CCDC40, CCDC43, CCDC47, CCDC57, CCL1, CCL11, CCL13, CCL16, CCL18, CCL2, CCL23, CCL4L2, CCL5, CCL7, CCL8, CCR10, CCR7, CCT6B, CD300A, CD300C, CD300E, CD300LB, CD300LD, CD300LF, CD300LG, CD7, CD79B, CDC27, CDC42EP4, CDC6, CDK12, CDK3, CDK5R1, CDK5RAP3, CDR2L, CHAD, CHMP6, CISD3, CLTC, CNP, CNTD1, CNTNAP1, COASY, COG1, COIL, COL1A1, CORO6, CPD, CRHR1, CRLF3, CRYBA1, CSF3, CSH1, CSNK1D, CUEDC1, CWC25, CYB561, CYGB, CYTH1, DBF4B, DCAF7, DCAKD, DCXR, DDX42, DDX5, DDX52, DGKE, DHRS11, DHRS13, DHX40, DHX58, DHX8, DLX3, DLX4, DNAAF19, DNAH17, DNAI2, DNAJC7, DUS1L, DUSP14, DUSP3, DYNLL2, EFCAB3, EFCAB5, EFTUD2, EIF1, EIF4A3, EME1, ENGASE, ENPP7, EPN3, ERAL1, ERBB2, ERN1, ETV4, EVI2A, EVI2B, EVPL, EXOC7, EZH1, FADS6, FAM117A, FAM171A2, FAM20A, FASN, FBF1, FBXL20, FDXR, FKBP10, FLOT2, FMNL1, FN3K, FN3KRP, FNDC8, FOXJ1, FOXK2, FOXN1, FSCN2, FTSJ3, FZD2, GAA, GALK1, GALR2, GAS2L2, GAST, GDPD1, GFAP, GGA3, GGNBP2, GH1, GHDC, GIP, GIT1, GJC1, GJD3, GNA13, GNGT2, GOSR1, GOSR2, GPATCH8, GPR142, GPR179, GPRC5C, GPS1, GRB2, GRIN2C, GRN, GSDMB, HAP1, HCRT, HEATR6, HELZ, HEXIM1, HEXIM2, HGS, HIGD1B, HLF, HNF1B, HOXB1, HOXB13, HOXB2, HOXB3, HOXB4, HOXB5, HOXB6, HOXB7, HOXB8, HOXB9, HSD17B1, HSPB9, ICAM2, IFI35, IGF2BP1, IGFBP4, IKZF3, INTS2, ITGA2B, ITGA3, ITGB3, ITGB4, JMJD6, JUP, KAT2A, KCNH4, KCNH6, KCNJ16, KCNJ2, KCTD2, KIF19, KIF2B, KLHL10, KLHL11, KPNA2, KPNB1, KRT10, KRT12, KRT13, KRT14, KRT15, KRT16, KRT17, KRT19, KRT20, KRT222, KRT23, KRT24, KRT25, KRT26, KRT28, KRT31, KRT32, KRT35, KRT36, KRT38, KRT39, KRT40, KRT9, KRTAP1-3, KRTAP1-5, KRTAP17-1, KRTAP2-2, KRTAP3-1, KRTAP3-2, KRTAP4-1, KRTAP4-11, KRTAP4-12, KRTAP4-6, KRTAP4-9, KRTAP9-9, LASP1, LGALS3BP, LHX1, LIG3, LLGL2, LPO, LRRC37B, LRRC45, LRRC46, LRRC59, LUC7L3, LYZL6, MAFG, MAP2K6, MAP3K3, MBTD1, MED1, MED24, MEOX1, METRNL, METTL2A, MFSD11, MGAT5B, MIF4GD, MKS1, MLLT6, MLX, MMD, MMP28, MPO, MPP2, MPP3, MRC2, MRM1, MRPL10, MRPL12, MRPL27, MRPL38, MRPL45, MRPS23, MRPS7, MSI2, MTMR4, MXRA7, MYCBPAP, MYL4, MYO15B, MYO18A, MYO1D, NACA2, NAGLU, NAGS, NARF, NAT9, NBR1, NEK8, NEUROD2, NF1, NFE2L1, NGFR, NKIRAS2, NLE1, NLK, NME1, NMT1, NOG, NOS2, NPLOC4, NPTX1, NSF, NT5C, NUFIP2, NXPH3, OMG, OR4D1, OR4D2, ORMDL3, OSBPL7, OTOP2, OTOP3, PCTP, PDE6G, PDK2, PECAM1, PEX12, PGAP3, PGS1, PHF12, PHOSPHO1, PIGS, PIGW, PIP4K2B, PIPOX, PITPNC1, PLEKHH3, PLXDC1, PNMT, PNPO, POLDIP2, POLG2, PPM1E, PPP1R1B, PPP1R9B, PPY, PRKAR1A, PRKCA, PROCA1, PRPSAP1, PRR11, PRR15L, PSMB3, PSMC3IP, PSMC5, PSMD11, PSMD12, PSMD3, PSME3, PTRH2, PYY, QRICH2, QTGAL, RAB11FIP4, RAB34, RAB37, RAB40B, RAB5C, RAC3, RAD51C, RAMP2, RAPGEFL1, RARA, RASL10B, RDM1, RECQL5, RFFL, RGS9, RHBDF2, RHBDL3, RHOT1, RND2, RNF135, RNF213, RNF43, RNFT1, RPRML, RPS6KB1, RPTOR, RSAD1, RUNDC1, RUNDC3A, SAMD14, SAP30BP, SCN4A, SCPEP1, SCRN2, SDF2, SDK2, SEBOX, SEC14L1, SECTM1, SEZ6, SGCA, SGSH, SIRT7, SKA2, SKAP1, SLC13A2, SLC16A3, SLC16A5, SLC16A6, SLC25A10, SLC25A19, SLC25A39, SLC26A11, SLC35B1, SLC38A10, SLC38A12, SLC39A11, SLC46A1, SLC4A1, SLC6A4, SLFN12, SLFN13, SLFN5, SMURF2, SNF8, SNX11, SOCS3, SOST, SOX9, SP2, SP6, SPACA3, SPAG5, SPAG9, SPATA20, SPHK1, SPOP, SRCIN1, SRP68, SRSF1, SRSF2, SSH2, SSTR2, ST6GALNAC1, ST6GALNAC2, STAC2, STARD3, STAT3, STAT5A, STH, STRADA, STXBP4, SUMO2, SUPT4H1, SUPT6H, SUZ12, SYNGR2, TAC4, TACO1, TADA2A, TAF15, TAOK1, TBC1D16, TBCD, TBKBP1, TBX2, TBX21, TBX4, TCAP, TEX14, TEX19, TEX2, THRA, TIMP2, TK1, TLCD1, TLK2, TMC8, TMEM100, TMEM132E, TMEM92, TMEM97, TMEM98, TMIGD1, TNFAIP1, TNRC6C, TNS4, TOB1, TOM1L1, TP53I13, TRAF4, TRIM25, TRIM47, TRIM65, TSEN54, TSPAN10, TTLL6, TTYH2, TUBD1, TUBG1, TUBG2, UBE2O, UBE2Z, UBTF, UNC119, UNC13D, USH1G, USP36, UTP18, UTP6, UTS2R, VAT1, VEZF1, VMA12, VPS25, WBP2, WFIKKN2, WNK4, WNT3, WNT9B, WSB1, YPEL2, ZNF385C, ZNF652, ZNF750, ZNF830, ZNHIT3, ZPBP2

Column: 41598_2025_29898_MOESM2_ESM.xlsx-Combo_vs_DMSO-Supplementary_Table_S2_1_Differentially_expressed_genes_adj_P_Val_0_05_after_combination_drugging_with_Dyngo-4a_and_Prexasertib_in_IMR-32
Genes (974): ABCE1, ABHD17C, ABI2, ACBD7, ACTA2, ADCY3, ADCYAP1R1, ADD3, ADGRA3, ADK, ADM, AEN, AGPAT2, AIP, AK2, AKAP12, AKIRIN2, AKNAD1, ALDH18A1, ALDOC, ALG3, ALMS1, AMD1, ANKRA2, ANKRD17, ANKRD18A, ANKRD33B, ANP32A, ANP32B, APLF, APOLD1, ARC, ARFGAP3, ARHGDIA, ARID3A, ARID5B, ARL6IP1, ARMC6, ARRB2, ARRDC3, ARSA, ASAP1, ASCC3, ASCL1, ASPM, ASS1, ATAD2, ATCAY, ATF3, ATF5, ATIC, ATOH8, ATOSA, ATP1B1, ATP5MC1, ATP6V0E1, ATP8A1, AURKA, B4GALT2, BAIAP2, BARD1, BAX, BAZ1A, BBC3, BCAT1, BCCIP, BCL11A, BCL11B, BCL2, BID, BIRC5, BLM, BLOC1S2, BMP4, BNIP3, BNIP3L, BRCA1, BRD10, BRD8, BRI3, BRIP1, BRMS1L, BTG1, BTG2, BTG3, BUB1, BYSL, BZW2, C11orf96, C12orf57, C1orf174, C2CD2L, CA12, CABYR, CACHD1, CACNG2, CACYBP, CALCOCO2, CALU, CANX, CAPN1, CAPN15, CAPRIN2, CARM1, CBX2, CBX4, CBX6, CCDC150, CCDC186, CCDC71L, CCDC86, CCDC90B, CCDC92, CCNB1, CCNB2, CCNE1, CCNE2, CCNG1, CCNG2, CD320, CD63, CDC20, CDC25A, CDC25C, CDC42EP3, CDC45, CDC6, CDCA3, CDCA4, CDCA7, CDCA7L, CDCA8, CDK1, CDK2, CDK4, CDKN1A, CDKN1C, CDKN2D, CDKN3, CDT1, CELF1, CELF2, CENPE, CENPF, CENPU, CEP70, CFAP68, CHAC1, CHAF1A, CHAF1B, CHCHD3, CHD1, CHGB, CHRAC1, CIRBP, CISD2, CKAP2, CKAP2L, CKAP4, CKAP5, CKLF, CLIP3, CLN6, CLNS1A, CLSPN, CLTC, CLUH, CMBL, CNGA3, CNNM1, CNNM4, CNOT6, CNOT7, CNOT9, CNTN2, COL11A1, COLGALT1, CORO6, CPE, CPS1, CPSF3, CREBRF, CRTC3, CSE1L, CTBP2, CTDSPL, CTNNAL1, CTPS1, CTSV, CYB5R5, CYFIP2, CYP4F3, CYTH2, DACH1, DACT3, DAXX, DAZAP1, DCLRE1B, DCP1B, DCTPP1, DCX, DDB2, DDI2, DDIT3, DDIT4, DDX10, DEK, DEPDC1, DHFR, DHRS2, DHX15, DHX9, DLGAP2, DLGAP5, DLL3, DNAAF5, DNAJA3, DNAJB1, DNAJC2, DNAJC4, DNAJC9, DNMT1, DNMT3B, DOC2B, DONSON, DPF1, DPP6, DPYSL3, DRAM1, DRAM2, DSCC1, DTL, DUSP10, DUSP4, DUSP6, DUT, DYRK1B, DZIP3, E2F1, E2F2, E2F3, E2F7, E2F8, EBNA1BP2, ECT2, EDA2R, EGR1, EIF1, EIF1B, EIF2S1, EIF4A2, EIF4G2, EIF5B, ELAVL3, ELOVL5, EMG1, EML4, EMP2, ENAH, ENC1, ENOPH1, ENTPD6, EPHA2, ERLIN1, ERN1, ESF1, ETFB, ETV5, ETV7, EXO1, EXOSC2, EXOSC5, EYA1, EYS, FAABTP, FAF1, FAM120A, FAM162A, FAM171A1, FARS2, FARSB, FAS, FASN, FASTKD3, FBRSL1, FBXO22, FBXW7, FCF1, FDXR, FEN1, FGF18, FGF19, FGFR2, FGFRL1, FKBP4, FKBP5, FLRT3, FOS, FOXK2, FRMD4B, FRMD6, FSCN1, FUBP1, GADD45A, GADD45B, GADD45G, GALNT16, GANAB, GAPDH, GAR1, GART, GAS2L3, GATA2, GCC2, GCH1, GCLM, GDF15, GEMIN5, GINS1, GINS2, GINS3, GJC1, GLRX2, GMNN, GMPS, GNAS, GNPTAB, GOLGA2, GOLGB1, GOT1, GPATCH4, GPD2, GPI, GPR26, GPSM2, GSR, GTF3A, GTPBP4, GTSE1, H1-5, H2AC11, H2AC12, H2AC25, H2AC6, H2AC8, H2AX, H2AZ1, H2BC11, H2BC12, H2BC14, H2BC15, H2BC17, H2BC18, H2BC21, H2BC26, H2BC4, H2BC5, H2BC7, H2BC8, H3C1, H3C10, H3C13, H4C16, H4C2, H4C4, H4C5, H4C8, H4C9, HAND1, HAT1, HAUS6, HBEGF, HCFC1, HDAC6, HEATR1, HELLS, HES1, HES6, HEXIM1, HHEX, HMGA1, HMGB2, HMMR, HMX1, HNRNPAB, HNRNPD, HNRNPDL, HNRNPF, HNRNPK, HNRNPM, HNRNPU, HOXC6, HOXD8, HRK, HS3ST4, HSP90AB1, HSPA14, HSPA1A, HSPA1B, HSPA4L, HSPA6, HSPBP1, HSPD1, HTR6, ICAM3, ID1, ID2, ID3, ID4, IER3, IER5, IER5L, IFI27L2, IFI44L, IFRD2, IFT56, IGDCC3, IGF2BP1, IGFBP5, IKBIP, IMP3, INCENP, INKA2, INPP5D, INTS6, IP6K2, IPO7, IQGAP3, IRAK1, ISCU, ISG20L2, ISL1, ITGB3BP, ITPA, ITPRIPL1, IVNS1ABP, JPH1, JUN, JUND, KANK2, KBTBD2, KCNB1, KCNC4, KCNG1, KCNJ4, KCNK2, KCNN3, KCTD12, KCTD3, KDM2B, KDM3A, KDM5B, KHSRP, KIAA0930, KIF14, KIF20A, KIF23, KIF2A, KIF2C, KIF4A, KIF5A, KIFC1, KIT, KITLG, KLC2, KLF10, KNL1, KNOP1, KNSTRN, KPNA2, KPNB1, LAS1L, LDHA, LETM1, LGALS1, LHX2, LHX9, LIPT2, LMBRD1, LMNA, LMNB1, LMO7, LOC124904411, LRATD1, LRBA, LRFN1, LRP1, LRP8, LRRTM2, LSMEM1, LTV1, LURAP1L, LYAR, LYPD1, MAB21L2, MAFA, MAFB, MAGED2, MAGI1, MAGOH, MAML3, MANF, MAP6, MAT2B, MBOAT2, MCM10, MCM2, MCM3, MCM4, MCM5, MCM6, MCM7, MCMBP, MCRS1, MDM2, MDN1, MED31, MEIS1, METTL1, METTL5, MFGE8, MFHAS1, MID1IP1, MKNK2, MLLT1, MMP16, MNS1, MNT, MRPL17, MRPL24, MRPS18C, MRPS28, MRPS34, MRPS6, MRTO4, MSH2, MSH6, MSI1, MSL2, MSTO1, MSX2, MTAP, MTDH, MTHFD1, MUC19, MXD1, MXD4, MYB, MYBL2, MYCN, MYEF2, MYO19, MYO6, NAA15, NAA50, NADSYN1, NAE1, NAP1L3, NAP1L4, NASP, NBN, NCAPH2, NDE1, NDUFAF2, NDUFAF4, NECTIN4, NEDD4L, NEK2, NEU1, NFIB, NFIC, NFKBIL1, NHLH1, NHLH2, NIBAN2, NIFK, NIN, NIP7, NLN, NMB, NOC3L, NOL11, NOP14, NOP16, NOPCHAP1, NOTCH1, NPC2, NPM3, NQO2, NR2C2AP, NR6A1, NRXN1, NSD2, NTPCR, NUCLEOLIN, NUDT15, NUF2, NUP153, NUP155, NUP188, NUP85, NUSAP1, NXF1, NXN, OPRL1, OPTN, OSBPL3, P4HA1, PA2G4, PABPC1, PAICS, PAK3, PALM3, PAQR4, PARD3, PCDH10, PCDH17, PCDH9, PCLAF, PCLO, PCOLCE, PDAP1, PDIA3, PDIA6, PDS5A, PFAS, PGF, PGK1, PGPEP1, PHLDA3, PHPT1, PHYH, PIDD1, PIF1, PIK3R4, PIR, PKDCC, PKMYT1, PLAUR, PLK1, PLK2, PLK3, PLPP7, PLSCR1, PLXNA2, PMAIP1, PNMA8A, PNRC1, POLA1, POLA2, POLD3, POLE2, POLE3, POLH, POLR1G, POLR3H, POLR3K, POMP, PPID, PPIF, PPL, PPM1D, PPP1R14B, PPP1R15A, PPP1R18, PPP2R5C, PRC1, PRIM1, PRKAR2B, PRKD3, PRMT2IP, PRPS1, PRPS2, PRR11, PSMB2, PSMC4, PSMD1, PSMD11, PSMD14, PSME3, PSME4, PSMG1, PTBP2, PTDSS1, PTGR1, PTK7, PTPRA, PTRH2, PTTG1, PUM3, PUS1, PUS7, PYCR1, PYGO2, QKI, R3HDM2, RAB11FIP5, RAB3IP, RAB5IF, RACGAP1, RACK1, RAD51, RAI14, RANBP1, RAP1GAP2, RBBP7, RBBP8, RBM17, RBMS3, RCC1, RCC2, RDX, RECQL4, RETSAT, REV3L, RFC1, RFC4, RFC5, RFWD3, RFX5, RGS16, RGS2, RGS4, RHOA, RHOC, RIBC2, RIF1, RMI1, RNF121, RNF138, RNF145, RNFT2, ROCK2, ROR2, RPL22L1, RPL23, RPL28, RPL31, RPS11, RPS19, RPS27, RPS27L, RPS8, RPUSD1, RPUSD2, RRAGD, RRM1, RRM2, RRM2B, RRP12, RRP9, RSRC2, RUMY1, RUNX1T1, S1PR3, SACK1H, SACM1L, SAP30, SAPCD2, SAT1, SCARA3, SCD, SCFD2, SCG5, SCLT1, SCN2A, SCN3A, SEH1L, SELENOK, SEPTIN9, SERBP1, SERTAD1, SERTAD4, SESN1, SESN2, SETD5, SETD6, SF1, SFMBT1, SGCD, SGK1, SGO1, SGO2, SHLD2, SIVA1, SIX2, SKP2, SLBP, SLC16A1, SLC16A3, SLC25A10, SLC25A24, SLC25A42, SLC25A45, SLC29A1, SLC29A2, SLC30A1, SLC35F1, SLC38A5, SLC4A8, SLC5A6, SLC6A2, SLIRP, SMAD3, SMARCC1, SMARCD2, SMIM14, SMO, SMTN, SMYD2, SNAPC3, SNAPIN, SNRNP70, SNRPA, SNRPG, SNX5, SOX4, SPAG5, SPAG9, SPART, SPATA18, SPCS3, SPRY4, SRRT, SRSF1, SRSF2, SRSF7, SRSF8, SSB, SSRP1, ST8SIA2, STAG1, STAG2, STARD4, STARD7, STAT3, STC2, STK11, STK17A, STMN2, STXBP1, SULT1C4, SULT4A1, SUN2, SUPT16H, SYF2, SYNCRIP, SYT11, SYT2, SYTL3, TAC3, TACC3, TBL1X, TBL1XR1, TCP1, TEAD2, TEAD4, TENT5A, TEX15, TEX261, TEX9, TFAP4, TFDP1, TFRC, THAP4, THRA, TIMM13, TIMM23, TIMM50, TIPE1, TIPIN, TLE3, TLE4, TM7SF2, TMA16, TMEFF2, TMEM106B, TMEM109, TMEM131L, TMEM169, TMEM25, TMEM35A, TMEM98, TMPO, TMT1A, TMX4, TNFAIP8, TNFRSF10B, TNIP3, TOB1, TOP2A, TP53INP1, TPI1, TPRKB, TPX2, TRAF4, TRANK1, TRAPPC2B, TRAPPC4, TRAPPC6A, TRIAP1, TRIM36, TRIM37, TRIOBP, TRMT61B, TROAP, TSC22D1, TSPAN31, TSPYL1, TSPYL2, TUBB, TUBB2B, TUBB4B, TXNIP, U2SURP, UBALD2, UBAP2L, UBE2C, UBE2N, UBE2S, UCP2, UHRF1, UMPS, UNG, URB2, URI1, USP1, USP11, USP14, USP22, USP44, USP53, UTP20, UTP25, UTP4, VAMP2, VASN, VDAC1, VEGFA, VIM, WDR18, WDR3, WDR4, WDR46, WDR5, WDR76, WFIKKN2, WIPF2, WSB1, XPC, XPO6, XYLB, YPEL1, YPEL2, YPEL3, ZC3H7A, ZFHX2, ZFHX3, ZIC3, ZKSCAN8, ZMAT3, ZNF226, ZNF274, ZNF367, ZNF441, ZNF551, ZNF587B, ZNF641, ZNF654, ZNF770, ZNF844, ZNF853, ZSCAN18, ZW10

Column: 41598_2025_29898_MOESM2_ESM.xlsx-Combo_vs_DMSO-Unnamed_1
Genes (974): ABCE1, ABHD17C, ABI2, ACBD7, ACTA2, ADCY3, ADCYAP1R1, ADD3, ADGRA3, ADK, ADM, AEN, AGPAT2, AIP, AK2, AKAP12, AKIRIN2, AKNAD1, ALDH18A1, ALDOC, ALG3, ALMS1, AMD1, ANKRA2, ANKRD17, ANKRD18A, ANKRD33B, ANP32A, ANP32B, APLF, APOLD1, ARC, ARFGAP3, ARHGDIA, ARID3A, ARID5B, ARL6IP1, ARMC6, ARRB2, ARRDC3, ARSA, ASAP1, ASCC3, ASCL1, ASPM, ASS1, ATAD2, ATCAY, ATF3, ATF5, ATIC, ATOH8, ATOSA, ATP1B1, ATP5MC1, ATP6V0E1, ATP8A1, AURKA, B4GALT2, BAIAP2, BARD1, BAX, BAZ1A, BBC3, BCAT1, BCCIP, BCL11A, BCL11B, BCL2, BID, BIRC5, BLM, BLOC1S2, BMP4, BNIP3, BNIP3L, BRCA1, BRD10, BRD8, BRI3, BRIP1, BRMS1L, BTG1, BTG2, BTG3, BUB1, BYSL, BZW2, C11orf96, C12orf57, C1orf174, C2CD2L, CA12, CABYR, CACHD1, CACNG2, CACYBP, CALCOCO2, CALU, CANX, CAPN1, CAPN15, CAPRIN2, CARM1, CBX2, CBX4, CBX6, CCDC150, CCDC186, CCDC71L, CCDC86, CCDC90B, CCDC92, CCNB1, CCNB2, CCNE1, CCNE2, CCNG1, CCNG2, CD320, CD63, CDC20, CDC25A, CDC25C, CDC42EP3, CDC45, CDC6, CDCA3, CDCA4, CDCA7, CDCA7L, CDCA8, CDK1, CDK2, CDK4, CDKN1A, CDKN1C, CDKN2D, CDKN3, CDT1, CELF1, CELF2, CENPE, CENPF, CENPU, CEP70, CFAP68, CHAC1, CHAF1A, CHAF1B, CHCHD3, CHD1, CHGB, CHRAC1, CIRBP, CISD2, CKAP2, CKAP2L, CKAP4, CKAP5, CKLF, CLIP3, CLN6, CLNS1A, CLSPN, CLTC, CLUH, CMBL, CNGA3, CNNM1, CNNM4, CNOT6, CNOT7, CNOT9, CNTN2, COL11A1, COLGALT1, CORO6, CPE, CPS1, CPSF3, CREBRF, CRTC3, CSE1L, CTBP2, CTDSPL, CTNNAL1, CTPS1, CTSV, CYB5R5, CYFIP2, CYP4F3, CYTH2, DACH1, DACT3, DAXX, DAZAP1, DCLRE1B, DCP1B, DCTPP1, DCX, DDB2, DDI2, DDIT3, DDIT4, DDX10, DEK, DEPDC1, DHFR, DHRS2, DHX15, DHX9, DLGAP2, DLGAP5, DLL3, DNAAF5, DNAJA3, DNAJB1, DNAJC2, DNAJC4, DNAJC9, DNMT1, DNMT3B, DOC2B, DONSON, DPF1, DPP6, DPYSL3, DRAM1, DRAM2, DSCC1, DTL, DUSP10, DUSP4, DUSP6, DUT, DYRK1B, DZIP3, E2F1, E2F2, E2F3, E2F7, E2F8, EBNA1BP2, ECT2, EDA2R, EGR1, EIF1, EIF1B, EIF2S1, EIF4A2, EIF4G2, EIF5B, ELAVL3, ELOVL5, EMG1, EML4, EMP2, ENAH, ENC1, ENOPH1, ENTPD6, EPHA2, ERLIN1, ERN1, ESF1, ETFB, ETV5, ETV7, EXO1, EXOSC2, EXOSC5, EYA1, EYS, FAABTP, FAF1, FAM120A, FAM162A, FAM171A1, FARS2, FARSB, FAS, FASN, FASTKD3, FBRSL1, FBXO22, FBXW7, FCF1, FDXR, FEN1, FGF18, FGF19, FGFR2, FGFRL1, FKBP4, FKBP5, FLRT3, FOS, FOXK2, FRMD4B, FRMD6, FSCN1, FUBP1, GADD45A, GADD45B, GADD45G, GALNT16, GANAB, GAPDH, GAR1, GART, GAS2L3, GATA2, GCC2, GCH1, GCLM, GDF15, GEMIN5, GINS1, GINS2, GINS3, GJC1, GLRX2, GMNN, GMPS, GNAS, GNPTAB, GOLGA2, GOLGB1, GOT1, GPATCH4, GPD2, GPI, GPR26, GPSM2, GSR, GTF3A, GTPBP4, GTSE1, H1-5, H2AC11, H2AC12, H2AC25, H2AC6, H2AC8, H2AX, H2AZ1, H2BC11, H2BC12, H2BC14, H2BC15, H2BC17, H2BC18, H2BC21, H2BC26, H2BC4, H2BC5, H2BC7, H2BC8, H3C1, H3C10, H3C13, H4C16, H4C2, H4C4, H4C5, H4C8, H4C9, HAND1, HAT1, HAUS6, HBEGF, HCFC1, HDAC6, HEATR1, HELLS, HES1, HES6, HEXIM1, HHEX, HMGA1, HMGB2, HMMR, HMX1, HNRNPAB, HNRNPD, HNRNPDL, HNRNPF, HNRNPK, HNRNPM, HNRNPU, HOXC6, HOXD8, HRK, HS3ST4, HSP90AB1, HSPA14, HSPA1A, HSPA1B, HSPA4L, HSPA6, HSPBP1, HSPD1, HTR6, ICAM3, ID1, ID2, ID3, ID4, IER3, IER5, IER5L, IFI27L2, IFI44L, IFRD2, IFT56, IGDCC3, IGF2BP1, IGFBP5, IKBIP, IMP3, INCENP, INKA2, INPP5D, INTS6, IP6K2, IPO7, IQGAP3, IRAK1, ISCU, ISG20L2, ISL1, ITGB3BP, ITPA, ITPRIPL1, IVNS1ABP, JPH1, JUN, JUND, KANK2, KBTBD2, KCNB1, KCNC4, KCNG1, KCNJ4, KCNK2, KCNN3, KCTD12, KCTD3, KDM2B, KDM3A, KDM5B, KHSRP, KIAA0930, KIF14, KIF20A, KIF23, KIF2A, KIF2C, KIF4A, KIF5A, KIFC1, KIT, KITLG, KLC2, KLF10, KLHL23, KNL1, KNOP1, KNSTRN, KPNA2, KPNB1, LAS1L, LDHA, LETM1, LGALS1, LHX2, LHX9, LIPT2, LMBRD1, LMNA, LMNB1, LMO7, LRATD1, LRBA, LRFN1, LRP1, LRP8, LRRTM2, LSMEM1, LTV1, LURAP1L, LYAR, LYPD1, MAB21L2, MAFA, MAFB, MAGED2, MAGI1, MAGOH, MAML3, MANF, MAP6, MAT2B, MBOAT2, MCM10, MCM2, MCM3, MCM4, MCM5, MCM6, MCM7, MCMBP, MCRS1, MDM2, MDN1, MED31, MEIS1, METTL1, METTL5, MFGE8, MFHAS1, MID1IP1, MKNK2, MLLT1, MMP16, MNS1, MNT, MRPL17, MRPL24, MRPS18C, MRPS28, MRPS34, MRPS6, MRTO4, MSH2, MSH6, MSI1, MSL2, MSTO1, MSX2, MTAP, MTDH, MTHFD1, MUC19, MXD1, MXD4, MYB, MYBL2, MYCN, MYEF2, MYO19, MYO6, NAA15, NAA50, NADSYN1, NAE1, NAP1L3, NAP1L4, NASP, NBN, NCAPH2, NDE1, NDUFAF2, NDUFAF4, NECTIN4, NEDD4L, NEK2, NEU1, NFIB, NFIC, NFKBIL1, NHLH1, NHLH2, NIBAN2, NIFK, NIN, NIP7, NLN, NMB, NOC3L, NOL11, NOP14, NOP16, NOPCHAP1, NOTCH1, NPC2, NPM3, NQO2, NR2C2AP, NR6A1, NRXN1, NSD2, NTPCR, NUCLEOLIN, NUDT15, NUF2, NUP153, NUP155, NUP188, NUP85, NUSAP1, NXF1, NXN, OPRL1, OPTN, OSBPL3, P4HA1, PA2G4, PABPC1, PAICS, PAK3, PALM3, PAQR4, PARD3, PCDH10, PCDH17, PCDH9, PCLAF, PCLO, PCOLCE, PDAP1, PDIA3, PDIA6, PDS5A, PFAS, PGF, PGK1, PGPEP1, PHLDA3, PHPT1, PHYH, PIDD1, PIF1, PIK3R4, PIR, PKDCC, PKMYT1, PLAUR, PLK1, PLK2, PLK3, PLPP7, PLSCR1, PLXNA2, PMAIP1, PNMA8A, PNRC1, POLA1, POLA2, POLD3, POLE2, POLE3, POLH, POLR1G, POLR3H, POLR3K, POMP, PPID, PPIF, PPL, PPM1D, PPP1R14B, PPP1R15A, PPP1R18, PPP2R5C, PRC1, PRIM1, PRKAR2B, PRKD3, PRMT2IP, PRPS1, PRPS2, PRR11, PSMB2, PSMC4, PSMD1, PSMD11, PSMD14, PSME3, PSME4, PSMG1, PTBP2, PTDSS1, PTGR1, PTK7, PTPRA, PTRH2, PTTG1, PUM3, PUS1, PUS7, PYCR1, PYGO2, QKI, R3HDM2, RAB11FIP5, RAB3IP, RAB5IF, RACGAP1, RACK1, RAD51, RAI14, RANBP1, RAP1GAP2, RBBP7, RBBP8, RBM17, RBMS3, RCC1, RCC2, RDX, RECQL4, RETSAT, REV3L, RFC1, RFC4, RFC5, RFWD3, RFX5, RGS16, RGS2, RGS4, RHOA, RHOC, RIBC2, RIF1, RMI1, RNF121, RNF138, RNF145, RNFT2, ROCK2, ROR2, RPL22L1, RPL23, RPL28, RPL31, RPS11, RPS19, RPS27, RPS27L, RPS8, RPUSD1, RPUSD2, RRAGD, RRM1, RRM2, RRM2B, RRP12, RRP9, RSRC2, RUMY1, RUNX1T1, S1PR3, SACK1H, SACM1L, SAP30, SAPCD2, SAT1, SCARA3, SCD, SCFD2, SCG5, SCLT1, SCN2A, SCN3A, SEH1L, SELENOK, SEPTIN9, SERBP1, SERTAD1, SERTAD4, SESN1, SESN2, SETD5, SETD6, SF1, SFMBT1, SGCD, SGK1, SGO1, SGO2, SHLD2, SIVA1, SIX2, SKP2, SLBP, SLC16A1, SLC16A3, SLC25A10, SLC25A24, SLC25A42, SLC25A45, SLC29A1, SLC29A2, SLC30A1, SLC35F1, SLC38A5, SLC4A8, SLC5A6, SLC6A2, SLIRP, SMAD3, SMARCC1, SMARCD2, SMIM14, SMO, SMTN, SMYD2, SNAPC3, SNAPIN, SNRNP70, SNRPA, SNRPG, SNX5, SOX4, SPAG5, SPAG9, SPART, SPATA18, SPCS3, SPRY4, SRRT, SRSF1, SRSF2, SRSF7, SRSF8, SSB, SSRP1, ST8SIA2, STAG1, STAG2, STARD4, STARD7, STAT3, STC2, STK11, STK17A, STMN2, STXBP1, SULT1C4, SULT4A1, SUN2, SUPT16H, SYF2, SYNCRIP, SYT11, SYT2, SYTL3, TAC3, TACC3, TBL1X, TBL1XR1, TCP1, TEAD2, TEAD4, TENT5A, TEX15, TEX261, TEX9, TFAP4, TFDP1, TFRC, THAP4, THRA, TIMM13, TIMM23, TIMM50, TIPE1, TIPIN, TLE3, TLE4, TM7SF2, TMA16, TMEFF2, TMEM106B, TMEM109, TMEM131L, TMEM169, TMEM25, TMEM35A, TMEM98, TMPO, TMT1A, TMX4, TNFAIP8, TNFRSF10B, TNIP3, TOB1, TOP2A, TP53INP1, TPI1, TPRKB, TPX2, TRAF4, TRANK1, TRAPPC2B, TRAPPC4, TRAPPC6A, TRIAP1, TRIM36, TRIM37, TRIOBP, TRMT61B, TROAP, TSC22D1, TSPAN31, TSPYL1, TSPYL2, TUBB, TUBB2B, TUBB4B, TXNIP, U2SURP, UBALD2, UBAP2L, UBE2C, UBE2N, UBE2S, UCP2, UHRF1, UMPS, UNG, URB2, URI1, USP1, USP11, USP14, USP22, USP44, USP53, UTP20, UTP25, UTP4, VAMP2, VASN, VDAC1, VEGFA, VIM, WDR18, WDR3, WDR4, WDR46, WDR5, WDR76, WFIKKN2, WIPF2, WSB1, XPC, XPO6, XYLB, YPEL1, YPEL2, YPEL3, ZC3H7A, ZFHX2, ZFHX3, ZIC3, ZKSCAN8, ZMAT3, ZNF226, ZNF274, ZNF367, ZNF441, ZNF551, ZNF587B, ZNF641, ZNF654, ZNF770, ZNF844, ZNF853, ZSCAN18, ZW10

Column: 41598_2025_29898_MOESM3_ESM.pdf-5-NDUFB2
Genes (14): NDUFA12, NDUFA2, NDUFA3, NDUFA5, NDUFA6, NDUFB1, NDUFB10, NDUFB3, NDUFB6, NDUFB8, NDUFB9, NDUFC1, NDUFS5, NDUFS8

Column: 41598_2025_29898_MOESM3_ESM.pdf-5-NDUFAF2
Genes (14): COA1, FASTKD3, NDUFA12, NDUFA5, NDUFA6, NDUFAB1, NDUFB1, NDUFB3, NDUFB6, NDUFB9, NDUFC2, TMEM126B, UQCC2, UQCR10

Column: 41598_2025_29898_MOESM3_ESM.pdf-5-VEGFA
Genes (14): ATF3, ATF4, CEBPB, CEBPG, CHAC1, DDIT4, ERN1, HERPUD1, MTHFD2, PSAT1, SLC1A4, STC2, TARS1, XBP1

Column: 41598_2025_29898_MOESM3_ESM.pdf-8-Gene
Genes (6): B2M, BRIP1, CDKN1A, SDHA, UBC, YWHAZ
